Paper: PMC12583530
Source: Rummagene, which extracts columns of genes from supplementary tables. Genes are given as human symbols even where the study used another organism, and not in the table's order.

Column: 41419_2025_8015_MOESM9_ESM.xlsx-Proteins-Gene_Name
Genes (1063): TRDN, COLGALT1, RBMX, EIF3M, PA2G4, AK6, GPN1, MAP1LC3B2, KARS1, EDC3, LAMP1, ATP5F1C, RARS1, SLC25A11, EIF2B2, SLC7A5, SET, CELF1, DNAJC9, GOLGA2, EIF4A3, LRRC59, NSF, EZR, ANXA5, RPL38, SRSF5, ECHS1, SNRPD2, IARS2, TMED10, RPS23, EIF3D, PSMA5, PAWR, SHMT2, SNRPC, RPS2, PHB2, PPIA, UBAP2, HINT1, HSD17B4, CTTN, SRM, KRT16, LTV1, YTHDF2, DDX17, RPAP3, IGF2R, SLC38A1, PSMD8, RPL3, RPL28, RPL23, ATP11A, HEXIM1, TRA2A, RPL34, PSMC4, PLIN3, RPS27L, RPL27, MSH2, SUPT16H, ELAVL1, HDLBP, G3BP1, UBE2G2, PRPF4, ARF3, CFL2, BZW1, SNU13, MRPL1, PSAT1, HMGN1, PUM1, JCHAIN, TCEA1, KRT14, TRIM33, ZZEF1, EEF1A1, LUC7L3, FASN, UBA1, GLUD1, GMPS, RPL19, TMPO, RPL24, HPRT1, AGPS, CKAP4, VDAC2, PDHA1, CLTC, GALK1, RUVBL1, FTH1, CMSS1, PTGES3, DNAJA1, CAD, RAVER1, EIF3L, UCHL5, YWHAZ, ALDOA, PPP2R1A, CCT8, BCLAF1, LGALS3BP, RPS3A, RPN1, RBM17, HNRNPAB, SEC61B, AP1B1, PYCR3, UPF1, LDHB, SF3B2, TUBB2A, IGF2BP3, SRSF9, ALDH1B1, GRN, SPTBN1, RPN2, POLD3, TNPO1, SCARB2, UBE2O, RTRAF, RCN1, PAIP1, YWHAE, ALB, GBA1, EIF3B, PEBP1, ERGIC3, PARP1, TALDO1, CPSF7, CKMT1A, ADAMTSL1, GPI, ATP5MC3, JUP, ATXN2L, RPL35A, GSN, TUBB2B, FARSA, ATP5MK, SNX9, EIF5A, AIMP2, HNRNPL, CANX, HBA1, GRB2, CAPRIN1, LSM3, PRRC2B, SMC1A, KPNA4, RAE1, VCL, EWSR1, DNAJA2, DDX39A, PRPSAP2, CLU, COX7A2, TXNDC5, FSCN1, PRDX4, MARS1, AAGAB, TRA2B, FAM120A, TUBA1B, LTF, UBR5, BTF3, TOMM22, ANP32A, DDX1, RPL30, ADSL, TBCB, RPL8, TP53, PFDN6, SAFB, GNAS, NUBP2, RPLP1, ITIH1, RPS15, NONO, EFCAB6, H1-10, RPS9, PRSS3, CKB, VTA1, TLN1, COPB2, HSPA1A, PSMB5, NACA, GPX8, GC, USP9Y, PFN1, USP7, ARCN1, SYNCRIP, AHCY, PSMA7, BOLA2, NAA15, EIF3K, SMC2, ACTG1, RPS5, MAGOHB, NEURL4, RPL7, DYNC1LI1, CNOT9, TBL2, H4C1, LSM12, FXR1, SEPTIN2, RAB11B, BZW2, FUBP1, DYNC2H1, EPRS1, HNRNPM, ITIH2, PFDN2, COPA, RPS19, RPL9, EIF4A1, CSE1L, LETM1, PSMD7, MCM7, RRM2, TCP1, SETDB1, M6PR, CAPZB, CALM1, EPB41L3, DZIP1L, RPS27, STAU1, SLC25A10, GOT2, SDHA, CARM1, CPSF6, HK2, HSPA4, H2BC12, NCLN, TUBB, CLIC1, ILKAP, RBBP7, EXOSC2, ANXA2, RBM25, UQCRC2, RPL35, DCTN2, SLC25A4, EIF4E, ATP5PO, IK, FXR2, HUWE1, RPL15, OAT, LYAR, PSMD2, DDX3X, H1-3, YWHAQ, HARS1, NDUFS2, CCT7, RPL10, PSME1, HSP90AB1, TDRD3, ITGB1, RRBP1, SLC16A1, RPSA2, C5, SNX3, DDX20, SSB, ATP5F1D, PGP, FDPS, AARS1, CALR, AMER1, ILF3, FKBP4, RBM4, GIGYF2, CLTA, TXNDC17, TARS1, HSP90B1, ATP6V1A, MSH6, HNRNPU, MEMO1, KRT5, MRPS23, TMA16, BRD9, MYL6, TBC1D9, UBE2N, PRMT1, VBP1, C7, XRCC5, HNRNPA1, EIF2S2, RPA1, RHOT2, CSTF2, PRKCSH, PRDX1, MCM6, NMD3, TARDBP, KRT19, RTCB, ALDH9A1, MARCKSL1, RBX1, DDOST, ACAT1, PCSK6, HNRNPK, ST13, SLC25A5, MYL12B, RPS18, PSMA4, BECN1, F5, SNRPA, SF3B1, SHE, SRSF1, EIF2B3, SF3B3, ALDH3A2, RACK1, SRRM2, CAPN2, FLNA, HNRNPUL2, SFXN1, YTHDF3, HNRNPF, TRIM8, TRIP6, RPS29, STRAP, PRPS1, PAICS, DPM1, WDR11, ACTC1, HNRNPA3, RPL26, RPL13A, RPS4X, RPL31, MFAP1, CYCS, CTNND1, PPP6C, CLNS1A, NUFIP2, MAP4, CNN3, PDCD6IP, RPS7, ZCCHC3, SNRPD1, HP, SMC4, MARCKS, GRSF1, ATXN2, PON1, EXOSC8, HNRNPA2B1, GDI2, CSNK2B, ARF4, MDH1, ABRAXAS2, YWHAH, PPM1G, ENAH, EIF3G, ABCE1, XRCC6, ALDH18A1, KPNA1, SERBP1, TBL1XR1, PUF60, PDIA3, PGD, OLA1, CBS, AIMP1, KRT81, ARHGEF7, PSMC5, ATP5PB, HSD17B12, RPS11, SOD2, UBL5, KIF5C, EEF1D, NELFE, PHF6, SRSF10, CDC42, UBR2, PARK7, VDAC1, CYC1, CYB5R3, DSG1, PRPF3, FAM162A, TRMT112, PKM, PTBP1, ZFR, DARS1, TPM3, CHMP5, YBX1, SRSF2, BAG2, DDX5, ZRANB2, TMED2, SNRPD3, C4A, GET4, C4BPA, EIF2S3, PSMA6, AHSA1, RPL4, RBM14, C3, PRPS2, DDB1, SEC31A, PGLS, EDC4, CDC5L, C6, TK1, RPS25, PSMA2, ATAD3A, RPS6, PGRMC1, UPF3B, ACTN1, CHORDC1, ILF2, PPA1, CACYBP, DHCR24, RPL18A, UQCRC1, TUBG1, G3BP2, HNRNPR, ELOB, MCM5, LDHA, TSLIG3B, RPL21, TAGLN2, TIMCC, HSPD1, EXOSC5, ABCF1, ACP1, RPL29, SRSF6, MAPK1, DHX36, CASC3, HYOU1, CBX3, COX6C, HNRNPH1, SF1, RPS10, DHX15, RCN2, ATP5MG, SH3GL1, TUBB4B, MAPRE1, EEF1E1, PSMD11, PLD3, CNBP, EXOSC1, GLRX3, MATR3, MYH10, PRKAR2A, RPLP2, MIF, WDR26, ACTN4, TF, HTATSF1, RFC3, PMPCA, NSUN2, SERPINF2, SRSF3, BSG, PDCD2L, RPL17, PYCR2, ATP2A2, CPSF2, QARS1, CAP1, GTF2I, PABPC1, SNX27, NDUFA10, TSN, RANGAP1, PSMC6, ADH5, RPL12, SEH1L, RTN4, U2AF2, PSAP, CCT6A, XPO1, ECH1, ANP32B, DNAJC7, PSMA3, RANBP1, CHCHD3, IDH3A, GSTP1, NPEPPS, DPYSL2, HSPA8, PSMD10, FLG, HSP90AA1, HADHB, PDCD6, NAP1L4, PRKRA, PLS3, IGF2BP1, PPIB, RPL14, FBXW5, PIP, SDCBP, PFDN1, AIFM1, UNC45A, PCNA, MTDH, VAMP2, NUDC, NUDCD1, TSLIG3A, SLC1A5, NCAPH, PSMA1, DCTN1, PSMD12, SNRPF, GEMIN4, DLAT, GSPT2, APOH, PANK4, NASP, PRPF40A, APMAP, TRIM28, KRT6A, HNRNPDL, DLD, TRIM21, WDR82, VAPB, UQCRHL, AKAP8, MRI1, HELLS, RPL22, OGT, S100A11, KLC2, FUBP3, FHL1, SMNDC1, C9, PPIL4, SRP72, MAT2A, GABARAP, CSRP2, PDIA6, HDAC1, H2AC18, EIF1AX, COX5A, FARSB, CAND1, RAB1A, PZP, SBDS, NHERF2, SSBP1, MAGT1, PITHD1, KRT9, ACAD8, YBX3, PPP1CB, HBE1, UBAP2L, PELO, TBCA, RNH1, RNMT, FN1, SFPQ, DCTPP1, ATAD3B, SAMHD1, TLE4, EIF2S1, RIOK1, EIF4E2, TRIP4, DYNC1I2, CPNE3, KCTD3, PSMB4, PM20D2, DFFA, ZNF598, SERPINH1, AHSG, UBXN1, BAG6, TCEAL4, RPS24, KRT31, GART, HSD17B10, STT3A, SAE1, CCT4, PSPC1, RAB21, SARS1, U2SURP, HADHA, NME1, COX5B, CAPZA1, KIF2A, TAF15, LRPPRC, FMR1, A2M, YWHAG, IGF2BP2, ACADM, MCM4, PGAM5, RPL22L1, DSTN, RBM3, PDIA4, TUBB4A, KRT2, MRPL12, RPL11, HAT1, NPM1, RCC2, GARS1, GNL3, EEF1B2, PROCR, EIF5B, PSMD13, RAB7A, SEPTIN7, RPS14, PNN, RAN, IMMT, PSMD4, RPL5, IMPDH2, ERP44, NIPSNAP2, SDHB, HSPE1, CDKN2A, CSTB, EIF3E, CYP51A1, LANCL1, PHGDH, TBC1D15, RPS12, LARS1, TMEM263, TRIM27, RPL36, PRDX2, NUDT11, GCN1, PSMC1, MYH9, HSPA4L, RPS20, CTBP1, HAX1, KHSRP, SNRPB, IPO5, RPS8, STXBP3, NARS1, CDC73, TKT, NUCLEOLIN, ZC3H15, BCAP31, POC1B, FUS, PRPF19, ARHGDIA, PSMC2, TOMM70, TUBB3, YWHAB, PDHB, HNRNPH3, PSMB1, THRAP3, PYCR1, EIF3I, PHB1, DNAJC8, SQSTM1, ATP1A1, YARS1, SMN1, EMD, NDUFV1, DLST, DSP, EXOSC10, RPL6, RBBP4, SLC25A3, KPNB1, RPS27A, MTHFD1L, CCT5, NAMPT, VCP, MKRN2, PPP2CA, RPL27A, NKRF, LARP4B, TRIR, GLO1, RBM22, KPNA3, SRP54, HSPA5, ALDH7A1, BUB3, TPI1, RPL18, PRDX6, ATP1B3, CLTB, TFAM, PRKDC, DNAJB6, POLDIP3, EIF3H, FAF2, TIMM44, CCT3, ASNS, DHX30, KRT6B, SNRNP200, PCBP1, TRAP1, POLR2C, ACOT7, SSRP1, MDH2, MTR, PRRC2C, COPE, CFL1, POLR2H, MTHFD2, PYM1, FLG2, RPS26, PSMB3, RBM8A, C1QBP, VDAC3, RPA3, HMGB2, EIF3A, EIF4B, RPLP0, MRPS22, TXLNG, EMG1, SRRT, H3C1, COPB1, STMN1, LTA4H, EIF3J, PSMB7, EIF4G1, COPG1, DDX21, LRRC47, PCMT1, DYNC1H1, ITGA5, ACLY, RPS28, STIP1, RBM26, ANKRD17, NTPCR, RPL32, NDUFS5, TUFM, HSPA9, YTHDF1, RPS13, GAPDH, FARP2, HRNR, EEF1G, KRT10, RPL13, PABPC4, PRDM6, HNRNPD, ERLIN2, DDX41, RPL7A, IARS1, GLA, RECQL, SUMO3, P4HB, TFRC, FRS3, WRNIP1, CP, LMNA, ZC3HAV1, MCM2, CCT2, CSDE1, XPOT, RUVBL2, KPNA2, MRPL11, USP10, ATP5F1A, ATP5PD, DAZAP1, CLASP1, MBNL1, EIF3CL, ALYREF, IRS4, FIP1L1, PGK1, RPS21, SRSF7, NUDT21, NAA10, LARP1, GANAB, CC2D1A, SLC3A2, DBI, RPL37A, TES, SKP1, SF3A1, SNRNP70, LSM14A, CCDC47, RPS3, UNK, PRMT5, CIRBP, SCP2, FKBP3, MT-CO2, PSMB6, FAU, LIN28B, LSM4, TMPRSS13, CDC37, STOML2, EIF3F, PRRC2A, RAB6A, LUC7L2, ERH, PSMD3, CD63, CPOX, HLA-C, CHTOP, SSR1, ARHGEF2, PRPF8, MRPL54, LMAN1, MOV10, DNAJC19, PABPN1, NDUFA5, DIS3, PTRHD1, THBS1, SRP9, KRT1, HDGFL2, MCM3, KHDRBS1, SERPINC1, FABP5, CBR1, TXN, RPS16, FEN1, RPL10A, CSNK2A1, ENO1, PCBP2, HNRNPUL1, NUDT5, CTPS1, ATP5F1B, FAM184B, HNRNPC, HNRNPA0, SEC22B, UQCRQ, SUB1, H2AZ1, MSN, MCCC2, TXLNA, DDX6, GNB1, PSMD1, AMOT, RPS17, MB21D2, MTHFD1, PPFIA1, PPAT, PSMC3, EML4, PURA, CDK1, TPD52L2, ATP6V1G1, PPP2R2A, CALU, RPL23A, POR, DDTL, ATP5F1E, RAB2B, U2AF1, COX4I1, F2, DHX9, NDUFS1, KPRP, MIDEAS, RFC2, LRRFIP1, EEF2, RRM1, WDHD1, ELOC, IPO7, GSTO1, PTMA

Column: 41419_2025_8015_MOESM9_ESM.xlsx-Sheet1-Unnamed_2
Genes (10): EIF3A, HSPD1, HSP90AA1, DDX5, IGF2BP1, DDX17, DDX3X, KRT10, PGK1, KRT9
